Gene lists read by software from the paper's tables and supplementary files (Rummagene). Names were converted to human gene symbols, whatever the organism studied; row order is not kept.

Genes (25): SQLE HMGCR MVD FDPS ACAT2 IDI2 PLPP6 HMGCS1 TM7SF2 DHCR7 ARV1 CYP51A1 FDFT1 SC5D GGPS1 LBR PMVK IDI1 NSDHL MSMO1 EBP MVK DHCR24 LSS HSD17B7
Column: BMRI2021-8826286.nxml--Gene_symbol
Caption: IDI1, IDI2, LBR, LSS, MSMO1, MVD, MVK, NSDHL, PLPP6, PMVK, SC5D, SQLE, and TM7SF2 (**Table 1**)  The full name of cholesterol_synthesis genesACAT2ARV1CYP51A1DHCR24DHCR7EBPFDFT1FDPSGGPS1HMGCRHMGCS1HSD17B7IDI1IDI2LBRLSSMSMO1MVDMVKNSDHLPLPP6PMVKSC5DSQLETM7SF2

Paper: PMC7886595
